Paper: PMC10797374
Source: Rummagene, which extracts columns of genes from supplementary tables. Genes are given as human symbols even where the study used another organism, and not in the table's order.

Column: jtd-15-12-6651-supplementary.pdf-0-Unnamed_6
Genes (19): FTO, SLC4A7, PDILT, OR2K2, ARHGAP42, PCDH18, SOX6, CMIP, CELSR2, MET, KLF14, RYBP, CSK, PGPEP1, THADA, COG5, LPA, NCALD, CDC25A

Column: jtd-15-12-6651-supplementary.pdf-1-Gene
Genes (19): ZNF831, FGF5, CABCOCO1, PLCB1, KCNK3, CACNB2, CLCN6, SH2B3, LSP1, RGL3, LPA, WNT2B, CASZ1, INSR, FBN2, FES, SPATA33, NOS3, PTPN11
